Paper: PMC12462753
Gene lists read by software from the paper's tables and supplementary files (Rummagene). Names were converted to human gene symbols, whatever the organism studied; row order is not kept.

Column: ANIE-64-e202510967-s003.docx-0-Probe_name
Genes (25): AHNAK, CANX, CCT2, CCT5, CREBBP, CRTC3, EIF4B, ELOC, ENAH, GAPDH, GPI, JADE3, KPNA6, MATR3, MYH9, PAK1, PEX5, PKM, PPIA, PPL, PRDX4, RANBP2, RSF1, TRIM25, ZYX

Column: ANIE-64-e202510967-s003.docx-3-Gene
Genes (18): CAPZA2, CAPZB, CARMIL1, CHUK, CNN2, CORO1C, CTTN, DSTN, IKBKB, MSH2, MTPN, NACC1, NFKB2, PPP2CA, RCC2, RELA, TCEAL4, TXNRD1

Column: ANIE-64-e202510967-s003.docx-4-Gene
Genes (17): DNAJB11, FBXO22, LGALS1, OTUB1, PELO, PFDN2, RING1, SDF2L1, SGTA, TBCE, TRIM25, TTC1, UBFD1, UBXN1, USP10, USP9X, XPOT

Column: ANIE-64-e202510967-s001.xlsx-S2_KAc_sites_quantified-Unnamed_19
Genes (965): AARS1, ABCE1, ACAA2, ACAD9, ACADM, ACAT1, ACIN1, ACLY, ACO2, ACOT13, ACOT9, ACOX1, ACP1, ACSL3, ACSS2, ACTB, ACTBL2, ACTC1, ACTG2, ACTN1, ACTN4, ACTR2, ACTR3, ACTR6, ACTR8, ADAR, ADI1, ADSL, AFF1, AFF4, AGFG2, AGGF1, AHCTF1, AHCY, AHDC1, AHNAK, AIFM1, AIMP1, AK1, AK2, AK6, AKR1B1, ALDH18A1, ALDH7A1, ALDH9A1, ALDOA, ALOX12B, ANAPC16, ANAPC7, ANKFY1, ANKRD54, ANLN, ANXA1, ANXA2, ANXA5, ANXA6, AP2B1, AP3M2, ARFGAP1, ARHGDIA, ARIH1, ARL6IP5, ASH1L, ASS1, ATAD3A, ATAD5, ATAT1, ATOX1, ATP1A1, ATP2A2, ATP5F1A, ATP5F1B, ATP5F1C, ATP5F1E, ATP5IF1, ATP5MF, ATP5PB, ATP5PD, ATP5PO, ATP6V1A, ATRX, ATXN2L, ATXN7L1, BASP1, BAZ1B, BCAP31, BCAT2, BCL9, BCL9L, BCOR, BLVRA, BLVRB, BPHL, BRD1, BRD2, BRD8, BRI3BP, BRIX1, BROX, BRPF1, BRPF3, BTF3, BTF3L4, BUB3, BZW1, BZW2, C12orf43, C19orf53, C1QBP, CACNA1H, CALR, CAMSAP3, CAND1, CANX, CAP1, CAPG, CAPRIN1, CAPZA1, CARS1, CASP8AP2, CAST, CAT, CBS, CBX3, CBX4, CBX5, CBX8, CCAR2, CCDC43, CCDC6, CCNT1, CCT2, CCT3, CCT4, CCT5, CCT6A, CCT7, CCT8, CD63, CD80, CDC37, CDC42, CDC42EP4, CDK1, CDK12, CDK2, CDK5, CEBPZ, CENPF, CFL1, CHAMP1, CHMP1A, CHTF18, CKAP4, CKB, CKS1B, CKS2, CLIC1, CLPB, CLPP, CLTA, CLTC, CLUH, CMBL, CMC2, CMTR1, CNN2, COIL, COPB2, COPE, COPG1, COPS3, COX4I1, COX5B, CPNE1, CPS1, CPSF6, CREBBP, CRIP1, CRIP2, CRTC3, CS, CSDE1, CSE1L, CSNK1A1, CSRP1, CSRP2, CSTB, CTBP2, CTNNA2, CTNND1, CTTN, CUL2, CUL4B, CWC27, CYB5R1, CYB5R3, CYCS, CYRIB, DAP, DAP3, DARS1, DAXX, DBI, DBT, DCD, DCPS, DDB2, DDX1, DDX24, DDX39A, DDX39B, DDX3X, DDX42, DDX46, DDX5, DDX54, DEGS1, DHX15, DHX16, DHX9, DIDO1, DIP2B, DLAT, DLD, DLST, DMAP1, DNAH3, DNAJA1, DNAJA2, DNAJA3, DNAJB11, DNAJC7, DNMT1, DOK4, DSP, DSTN, DTD1, DYNLL1, EAF1, ECHS1, ECI2, EDF1, EEF1A1, EEF1B2, EEF1D, EEF1E1, EEF1G, EEF2, EFHD2, EGLN1, EHD4, EIF2AK4, EIF2S1, EIF3A, EIF3B, EIF3C, EIF3I, EIF3L, EIF3M, EIF4A1, EIF4A3, EIF4B, EIF4G1, EIF4G2, ELOC, EML4, ENAH, ENO1, ENSA, EP300, EP400, EPRS1, ERC1, ERH, ERP44, ESD, ETFA, EWSR1, EXOC3, EXOSC10, EZR, FAF2, FASN, FASTKD4, FAU, FBXO22, FDPS, FEN1, FH, FIP1L1, FKBP4, FLNA, FLNB, FSCN1, FUBP3, G6PD, GAPDH, GART, GDI2, GEMIN5, GLUD1, GOLGA8S, GORASP2, GOT2, GPATCH4, GPI, GPKOW, GSPT1, GSTK1, GSTO1, GTF2E1, GTF2F1, GTF2F2, GTPBP4, GTSE1, H1-2, H1-3, H1-4, H1-5, H2AC14, H2AZ1, H2BC18, H2BC21, H3-3A, H3C1, H4C1, H4C7, HADH, HADHA, HADHB, HCFC1, HDGF, HDGFL2, HDHD3, HDLBP, HDX, HIBCH, HINT1, HLA-A, HMGA1, HMGB1, HMGB3, HMGCL, HMGN2, HMGN4, HNRNPA0, HNRNPA1, HNRNPA2B1, HNRNPAB, HNRNPC, HNRNPD, HNRNPF, HNRNPK, HNRNPM, HNRNPR, HNRNPU, HNRNPUL2, HPD, HSD17B4, HSP90AA1, HSP90AB1, HSP90B1, HSPA1B, HSPA4, HSPA4L, HSPA5, HSPA8, HSPA9, HSPB1, HSPD1, HSPE1, HUWE1, HYPK, IARS1, IARS2, ICE1, IDH1, IDH3A, IDH3B, IDI1, IFIT1, IFIT2, IGBP1, ILKAP, IMMT, IMPDH2, ING3, ING4, INTS1, INTS4, IPO9, IQGAP1, IRF3, ISG15, ISY1, ITGB1, ITPR2, ITPR3, JADE1, JADE2, JADE3, KAT6B, KAT7, KAT8, KHDRBS1, KHSRP, KIF2A, KMT2A, KMT2B, KMT2C, KMT2D, KPNA2, KPNB1, KRT18, KYNU, L1CAM, LANCL1, LARS2, LAS1L, LASP1, LDHA, LDHB, LETM1, LGALS3, LIN54, LMNA, LMNB1, LONP1, LRPPRC, LRRC59, LSM12, LTA4H, LUC7L, LUC7L3, MAEA, MAFK, MAGED2, MAGOH, MAML1, MAP4, MAP7, MAT2A, MATR3, MBTD1, MCAM, MCCC2, MCEE, MCM2, MCM5, MCM6, MCM7, MCTS1, MDH1, MDH2, MEAF6, MED1, MIDEAS, MIF, MITF, MKI67, MLLT1, MLLT3, MLLT6, MMP17, MORF4L1, MRPL12, MRPL46, MRPS23, MRPS5, MRPS9, MSH6, MSL1, MSN, MTA2, MTCL1, MTHFD1, MTHFD1L, MTHFD2, MYBBP1A, MYBL1, MYBL2, MYC, MYG1, MYH10, MYH9, NAA15, NAA30, NAA50, NACA, NAE1, NANS, NAP1L1, NAP1L4, NAPA, NAPG, NCBP1, NCOA2, NCOA3, NCOA6, NCOR1, NCOR2, NDUFAB1, NDUFAF2, NDUFB6, NDUFV3, NEDD8, NFRKB, NFS1, NFYC, NIPBL, NME1, NME2, NOC2L, NOL7, NOLC1, NONO, NPM1, NPTN, NQO1, NSUN2, NT5DC1, NUCKS1, NUCLEOLIN, NUDT21, NUDT5, NUFIP2, NUP153, NUP35, OCIAD1, OGDH, OXA1L, OXCT1, P4HB, PABPC1, PABPC4, PAICS, PAIP2, PAK2, PARK7, PARP1, PBK, PCLAF, PCNA, PCNP, PDCD5, PDCD6IP, PDHA1, PDHB, PDHX, PDIA3, PDIA6, PDLIM2, PDS5A, PDS5B, PEX5, PFDN1, PFDN5, PFKP, PFN1, PGAM1, PGAM5, PGD, PGK1, PGM1, PHB1, PHB2, PHF2, PHF3, PHF5A, PHF8, PIAS4, PIN4, PIR, PITPNA, PITRM1, PKM, PLAA, PLIN3, PLS3, PMPCB, PNKP, PNP, PNPT1, POLA1, POLDIP3, POP1, POR, PPA2, PPAT, PPHLN1, PPIA, PPIB, PPID, PPIF, PPIL2, PPL, PPP1R10, PPP2R1A, PPP4R3A, PRCC, PRDX1, PRDX2, PRDX3, PRDX4, PRDX6, PRKAA2, PRKDC, PRMT1, PRMT2IP, PRPF19, PRPF4, PRPF40A, PRPF40B, PRR12, PRRC2C, PSAT1, PSMA2, PSMA3, PSMA4, PSMA6, PSMA7, PSMB1, PSMB3, PSMC2, PSMC3, PSMC6, PSMD1, PSMD11, PSMD2, PSMD7, PSME3IP1, PTBP1, PTBP3, PTGES3, PTMA, PTMS, PUF60, PYCR1, RAB13, RAB34, RAB9A, RABGGTB, RACK1, RAD50, RAD51AP1, RAI1, RAN, RANBP1, RANBP2, RANBP3, RANGAP1, RARS1, RBBP5, RBBP6, RBIS, RBM14, RBM19, RBM22, RBM26, RBM5, RBMX, RC3H1, RCN1, RECQL, REV3L, RFC1, RFC4, RGPD8, RNASEL, RNF7, RNPEP, RNPS1, ROCK2, RPA1, RPAP2, RPL10, RPL10A, RPL11, RPL13, RPL13A, RPL14, RPL15, RPL17, RPL18, RPL18A, RPL19, RPL21, RPL22, RPL23, RPL23A, RPL24, RPL26, RPL27, RPL27A, RPL28, RPL29, RPL3, RPL30, RPL31, RPL32, RPL34, RPL35, RPL35A, RPL36, RPL37, RPL37A, RPL38, RPL39, RPL4, RPL5, RPL6, RPL7, RPL7A, RPL8, RPL9, RPLP0, RPLP2, RPS10, RPS11, RPS12, RPS13, RPS15, RPS15A, RPS17, RPS18, RPS19, RPS2, RPS20, RPS21, RPS23, RPS24, RPS25, RPS27, RPS27A, RPS28, RPS29, RPS3, RPS3A, RPS4X, RPS4Y1, RPS5, RPS6, RPS7, RPS8, RPS9, RPSA, RPUSD2, RRM1, RSF1, RSL1D1, S100A10, S100A11, S100A4, S100A6, SARNP, SCAF1, SCAF11, SCP2, SDHA, SEC16A, SEC23IP, SEC61G, SELENBP1, SEPTIN6, SERBP1, SERF2, SERP1, SERPINB1, SERPINB6, SERPINH1, SET, SETX, SF3A1, SFPQ, SHMT2, SIN3A, SKIC2, SLC25A1, SLC25A24, SLC25A3, SLC25A4, SLC25A5, SLC25A6, SLC35E1, SLC3A2, SLTM, SMAD3, SMARCC1, SMARCC2, SMC1A, SMC2, SMC3, SMC4, SMCHD1, SMG1, SNCG, SND1, SNRNP70, SNRPB2, SNRPD2, SNW1, SOD1, SOD2, SON, SP3, SPATA31G1, SPCS2, SPECC1, SPIN1, SPR, SRFBP1, SRP72, SRP9, SRRM2, SRSF6, SSB, SSBP1, SSBP3, SSBP4, SSR3, SSRP1, ST13, STAG2, STAT3, STIP1, STMN1, STXBP1, SUB1, SUCLA2, SUCLG1, SUMO2, SUPT16H, SYAP1, SYMPK, SYNCRIP, SYNRG, TADA3, TAF15, TAGLN2, TALDO1, TARS1, TBCA, TBCC, TCOF1, TCP1, TECR, TEK, TFAP4, TFIP11, TFRC, THRAP3, TIAM1, TIMM23, TKT, TLE3, TLN1, TMA7, TMEM168, TMEM256, TMPO, TMSB4X, TNPO1, TOMM34, TOMM70, TOP1, TOP2B, TOPBP1, TPI1, TPM4, TPP2, TPR, TPT1, TRAP1, TRIM24, TRIM28, TRIM33, TRIR, TRMT10C, TRRAP, TSR1, TSSC4, TTC1, TUBA1B, TUBAL3, TUBB, TUBB4A, TUBB4B, TUFM, TWF1, TXN, TXNRD1, U2AF2, U2SURP, UBA3, UBE2D3, UBE2K, UBE2L3, UBE2M, UBE2N, UBLCP1, UBN1, UBN2, UBR4, UBTF, UCHL5, UFD1, UGGT2, UGP2, UNC45A, UQCRB, UQCRHL, USP14, USP5, USP7, USP8, VAPA, VARS1, VCP, VDAC1, VDAC2, VDAC3, WARS1, WBP11, WDHD1, WDR1, WDR33, WDR70, WDR75, XPNPEP3, XPO1, XRCC1, XRCC5, XRCC6, YARS1, YARS2, YBX1, YEATS2, YEATS4, YTHDC1, YWHAB, YWHAE, YWHAQ, YWHAZ, YY1, ZC3H15, ZC3H18, ZC3H4, ZC3HAV1, ZFR, ZMAT2, ZMYM4, ZMYND8, ZNF143, ZNF177, ZNF207, ZNF326, ZNF512B, ZNF616, ZNF638, ZNF652, ZNF668, ZNF706, ZRANB2, ZYX

Column: ANIE-64-e202510967-s004.xlsx-S12_KAc_sites_quantified-Unnamed_19
Genes (176): ACADM, ACSS2, AFF1, AK2, ALDOA, ANXA1, ANXA6, ASS1, ATP5F1A, ATP5F1C, ATP5F1E, ATP5PO, BASP1, BAZ1B, BCL9, BLVRA, BRD1, BRD8, BRPF1, BRPF3, CBX3, CCT4, CCT6A, CCT8, CDK1, CDK2, CFL1, CLIC1, CLTA, CMBL, CREBBP, CRIP2, CS, CSNK1A1, DAP, DBI, DDX39B, DLD, DTD1, DYNLL1, EEF1A1, EEF1G, EEF2, EIF4A1, ENAH, ENO1, EP300, EPRS1, EWSR1, FASN, FAU, GAPDH, GART, GOT2, GTSE1, H1-2, H1-4, H2AC14, H2AZ1, H2BC15, H2BC18, H3-3A, H3C15, H4C1, H4C7, HADHA, HDGF, HMGA1, HMGCL, HNRNPA1, HNRNPM, HSP90AA1, HSPA1B, HSPA8, HSPA9, HSPD1, ING4, JADE3, KMT2C, KMT2D, KRT18, LDHA, MAEA, MAGOH, MDH1, MEAF6, MLLT1, MRPS9, MYC, MYH9, NAA30, NAA50, NACA, NAE1, NCOA2, NCOR1, NIPBL, NOLC1, NONO, NPM1, NUCLEOLIN, NUDT21, OXCT1, PABPC4L, PAICS, PDHA1, PDS5A, PFN1, PGAM1, PGK1, PHF2, PHF3, PKM, PNPT1, PPIA, PPIB, PPIF, PPIL2, PRDX1, PRDX6, PRKDC, PRR12, PSME3IP1, PTGES3, PTMA, PTMS, RANGAP1, RBBP5, RFC4, RPL11, RPL23, RPL24, RPL27, RPL5, RPL7A, RPS11, RPS13, RPS23, RPS24, RPS27A, RPS4X, RSF1, S100A4, SEC16A, SFI1, SHMT2, SLC25A5, SLC25A6, SLTM, SMC3, SNX32, SSB, SSBP4, SUB1, TAGLN2, TCOF1, TIAM1, TKT, TLE3, TMSB10, TMSB4X, TRAP1, TRIM33, TUBA1B, TUBB, TUFM, TXN, UCHL3, UCHL5, VDAC1, VDAC2, WBP11, WDR75, YTHDC2, YWHAZ, ZNF652
